Source: Rummagene, which extracts columns of genes from supplementary tables. Genes are given as human symbols even where the study used another organism, and not in the table's order.

Genes (433): AARS1, AARS2, ABCB1, ABL1, ACTB, ACTG1, ACVR1B, ACVR2A, ADAM10, ADCY1, ADORA2A, AFDN, AHCTF1, AHCYL2, AHDC1, AHNAK, AHNAK2, AJUBA, AK9, AKAP9, AKR1B1, AKT1, AMPH, ANAPC1, ANKRD11, ANKRD12, ANKRD6, ANXA6, APAF1, APC, ARAF, ARHGAP32, ARHGAP35, ARHGEF6, ARID1A, ARID2, ARID5B, ASPM, ASXL1, ATF7IP, ATG13, ATM, ATR, ATRX, AXIN2, B2M, BAP1, BARD1, BAZ1B, BAZ2A, BCL9L, BCLAF1, BCOR, BLM, BLTP1, BLTP3B, BRAF, BRCA1, BRCA2, BUB1B, CAD, CARM1, CASP8, CAST, CBFB, CCAR1, CCND1, CDC73, CDK12, CDKN1A, CDKN1B, CDKN2A, CDKN2C, CEBPA, CEP170, CFH, CHD3, CHD4, CHD7, CHD8, CHEK2, CIC, CLIP1, CLTC, CLTCL1, CNOT1, CNOT12, CNOT3, COBLL1, COL18A1, CREB1, CRTC1, CRTC3, CSDE1, CTCF, CTNNB1, CTNND1, CTTN, CUL1, CUL3, CUX1, CYC1, CYLD, DAB2IP, DCP1B, DDX3X, DDX5, DHX9, DICER1, DIDO1, DIS3L2, DMD, DNM3, DNMT3A, DOCK2, DOCK4, DOT1L, DST, EEF1A1, EGFR, EIF4A2, ELF3, EP300, EPB41L3, EPHA3, EPHB6, EPPK1, ERBB2, ERBB4, ERBIN, ERCC2, ESR1, EWSR1, EZH2, FANCA, FBN2, FBXO11, FBXW7, FCHO2, FES, FGFR2, FGFR3, FLNA, FLT3, FN1, FOSL2, FOXA1, FOXA2, FZR1, G3BP1, GAB3, GATA3, GDI1, GIGYF2, GNAI1, GNAS, GNL3L, GOLGA5, GOT2, GPHN, GPS2, GRIN3A, GTF2H1, H1-2, H2BC5, H3-5, HERC1, HGF, HLA-A, HLA-B, HMGXB4, HRAS, HSP90AB1, HSPA8, HUWE1, IARS2, ICE1, IDH1, IDH2, ING1, INPP4A, INTS1, IRS2, ITGA6, JAK2, JMJD1C, KALRN, KCNN4, KDM5C, KDM6A, KDM6B, KEAP1, KIF20B, KIFC3, KIT, KMT2A, KMT2C, KMT2D, KRAS, LEPR, LIFR, LPP, LRRK2, LTBP1, LUC7L2, LUM, LYN, LZTR1, MACF1, MAP1B, MAP2K4, MAP3K1, MAP3K3, MAP3K4, MAP4, MAPK8IP1, MARCKSL1, MAST2, MATK, MAX, MBD1, MCM7, MDC1, MDN1, MECOM, MED12, MED13, MED17, MEF2A, MEGF6, METAP1, METTL14, MGAM, MICAL1, MKI67, MLLT10, MLLT3, MME, MMP2, MN1, MSN, MTM1, MTOR, MYB, MYCBP2, MYH9, MYO1D, NAA15, NAV1, NAV3, NBEA, NBPF10, NCOA3, NCOA4, NCOR1, NCOR2, NEB, NEDD4L, NEK1, NEK9, NF1, NFE2L2, NIBAN2, NIN, NIPBL, NLRP3, NMT2, NONO, NOTCH1, NPM1, NR1H2, NR4A2, NRAS, NSD1, NSD2, NSD3, NUMA1, NUP214, NUP93, NUP98, P4HB, PABPC1, PABPC4, PBRM1, PCBP1, PDGFRA, PDS5A, PHF6, PHLDA1, PIK3CA, PIK3CB, PIK3CG, PIK3R1, PIP5K1A, PLCG1, PLEC, POLE, POTEF, PPFIA4, PPP2R1A, PRDM2, PRDX6, PRKAR1A, PRKCD, PRPF8, PRRC2A, PSEN1, PSMD11, PSME3, PTEN, PTPN11, PTPN13, PWP1, QKI, RAB11FIP5, RAC1, RAD21, RAG1, RALGAPA1, RANBP2, RANBP3, RANGAP1, RASA1, RB1, RBFOX2, RBM10, RBMX, RHEB, RHOA, RIF1, RNF111, RNF213, RNF43, RPGR, RPL22, RPL5, RPP38, RPSA2, RSRC1, RUNX1, RXRA, SEC23B, SETD2, SETX, SF3B2, SGK1, SH3PXD2A, SIN3A, SLC25A10, SLC3A2, SMAD2, SMAD4, SMARCA4, SMARCAD1, SMC1A, SMC3, SMC4, SMCHD1, SMYD4, SOS1, SOX17, SOX9, SPATA6, SPEG, SPEN, SPOP, SPTAN1, SRCAP, SRRM2, SSX2IP, STAG2, STAT3, STIP1, STK11, STK4, SUZ12, SVIL, SYNE1, TAF1, TANC2, TBL1XR1, TBX3, TCF12, TCF7, TCF7L2, TET2, TFDP1, TGFBR2, TGIF1, TGOLN2, TICAM1, TJP2, TLR4, TNFRSF10C, TNPO1, TOM1, TOP3A, TOX4, TP53, TP53BP1, TPM1, TPR, TRIM7, TRIO, TRIP11, TSC2, TTK, TUBA1A, TXNIP, U2AF1, UBE2Z, UBE4A, USP28, USP9X, UTP14A, VEZT, VHL, WRN, WT1, ZEB2, ZFHX3, ZFP36L1, ZFP36L2, ZMYM2, ZMYM4, ZMYND8, ZNF132, ZNF300, ZNF451, ZNF703, ZNF814, ZNF844, ZNF91
Column: 12859_2016_935_MOESM3_ESM.xls-Table_S1-Driver_genes_according_to_Tamborero_et_al_Scientific_Reports_2014_and_included_Pfam; 12859_2016_935_MOESM3_ESM.xls-Table_S2-LowMACA_analysis_summary_result_by_gene_Tumor_suppresor_gene_list_taken_from_Zhao_et_al_NAR_2013

Genes (71): ABCB1, AFDN, AKT1, APC, ARID1A, ARID2, ATM, ATR, BLTP1, BRCA1, CARM1, CASP8, CNOT3, CRTC1, CTCF, CUL1, DAB2IP, DICER1, EEF1A1, EGFR, EP300, ERCC2, FOXA1, GNAS, GOLGA5, GOT2, HLA-A, HSP90AB1, IARS2, IDH2, KMT2C, KMT2D, LZTR1, MAP1B, MEF2A, METTL14, MKI67, MMP2, MTOR, MYH9, NBEA, NEB, NLRP3, NOTCH1, NSD2, PIK3CA, POLE, POTEF, PRKAR1A, PRPF8, PTEN, PTPN11, RAC1, RASA1, RB1, RPL22, RPSA2, RUNX1, RXRA, SEC23B, SLC3A2, SMAD2, SMAD4, SOS1, SPOP, STAT3, TAF1, TGFBR2, TLR4, TP53, VHL
Column: 12859_2016_935_MOESM3_ESM.xls-Table_S3-Unnamed_5

Paper: PMC4748640
